Paper: PMC9724443 (part 3 of 3)
Source: Rummagene, which extracts columns of genes from supplementary tables. Genes are given as human symbols even where the study used another organism, and not in the table's order.

Column: 12864_2022_9043_MOESM3_ESM.xlsx-MXE-geneSymbol
Caption: and evidenced that SOL and EDL are typical oxidative and glycolytic muscle tissues, respectively [**3**]  Additional file 3: Table S2. AS events identified in SOL and EDL
Genes (1257): AASDHPPT ABCB11 ABCB7 ABCB9 ABCC1 ABCD3 ABCG2 ABHD2 ABHD4 ABI3BP ABLIM1 ACAD10 ACADM ACAT1 ACBD6 ACCSL ACER3 ACOX1 ACOX2 ACOX3 ACSL1 ACSM5 ACSS3 ACTN2 ADAM15 ADAM22 ADAM28 ADAMTS6 ADCK1 ADCK2 ADCY2 ADCYAP1R1 ADGRB2 ADGRE5 ADGRG2 AFG1L AGAP1 AGBL2 AGFG1 AGMAT AGRN AIMP1 AKAP10 AKAP19 AKAP9 AKT3 ALDH1A1 ALMS1 ALPK2 AMBRA1 AMOTL1 AMPD3 ANAPC15 ANAPC4 ANKDD1A ANKRD23 ANKRD27 ANKRD54 ANKRD6 ANKS1B ANO10 ANO5 ANTXR2 AP1B1 AP1M1 AP2M1 AP2S1 AP4E1 APAF1 APBB2 APC APOO APP APPL1 APTX ARB2A ARFGAP3 ARFGEF2 ARFGEF3 ARHGAP12 ARHGAP28 ARHGEF1 ARHGEF6 ARHGEF7 ARID5A ARIH2 ARNT ARPP21 ASB10 ASPH ATE1 ATL2 ATP11C ATP13A2 ATP1B4 ATP2A2 ATP2B2 ATP2C1 ATP5F1A ATP5PB ATP6V0A1 ATP6V0D1 ATP6V1H ATP8A1 ATXN10 ATXN2 AUH AVL9 AZI2 B3GALNT1 B3GALNT2 BABAM2 BAG6 BBS7 BBS9 BBX BCAS1 BCAT2 BCL9 BCLAF3 BEST3 BIN1 BIRC6 BKGD BLOC1S5 BMPER BMPR2 BPNT1 BPTF BRAF BTBD1 BTBD10 BTBD8 BTF3L4 BTRC BUB1B BUD23 C11orf65 C18orf21 C1orf21 C2CD3 C2CD5 C2orf42 C4orf17 C5 CACNA1D CACNA1S CACNA2D1 CACNB1 CACNB2 CACNB3 CACUL1 CALU CAMK2B CAMK2D CAMK2G CAMSAP3 CAPN3 CAPS2 CARF CARM1 CASD1 CASK CASP10 CASQ1 CBFA2T2 CC2D2B CCAR1 CCDC88A CCDC91 CCNDBP1 CCNH CCT5 CD247 CDC123 CDC14A CDC16 CDC27 CDC42BPA CDKN3 CDON CDYL2 CELF1 CELF4 CELSR1 CENPE CEP192 CEP85 CEPT1 CFAP20DC CFLAR CHCHD3 CHD1L CHD6 CHFR CHL1 CHORDC1 CHPT1 CHTOP CIAO2B CIITA CILK1 CIT CKMT2 CLASP1 CLASP2 CLCN1 CLIC6 CLIP1 CLIP4 CLN3 CLN6 CLPX CLSPN CLYBL CMBL CMYA5 CNKSR2 CNOT10 CNOT2 COG4 COL11A1 COL11A2 COL13A1 COL25A1 COMMD6 COP1 COPS3 COPS5 COPS8 COQ5 COQ6 COQ8A CORO6 CPEB4 CPS1 CRELD2 CREM CRLS1 CROT CRTC3 CSGALNACT2 CSNK2A2 CSPP1 CTH CTNNA3 CTSS CUTC CUX1 CYB561A3 CYLD CYP20A1 DAB2 DAPK1 DAPK3 DAZAP1 DBNL DCAF10 DCAF6 DCAF8 DCTN2 DDC DDHD1 DDI2 DDX17 DDX60 DECR1 DENND1A DENND4C DERA DGCR8 DGKI DHDDS DHRS4 DHX35 DIABLO DIP2C DIS3L DIS3L2 DLAT DLG1 DLG2 DLG3 DLGAP4 DMD DMXL1 DNA2 DNAH11 DNASE1L1 DNM1 DNM2 DOCK6 DOCK9 DONSON DPF1 DPM1 DPP8 DPP9 DPY19L4 DROSHA DTNA DTNBP1 DYM DYNC1I1 DYNC1LI2 DYRK1A ECD EDEM2 EDIL3 EEFSEC EFCAB14 EFL1 EFTUD2 EGF EIF2A EIF2AK4 EIF3E EIF4A3 EIF4G1 EIF4G3 ELAC2 ELN EMC9 EMSY ENAH ENO1 ENPP2 EPB41 EPB41L2 EPB41L3 EPHX2 EPS15L1 ERBB4 ERBIN ERG ERGIC1 ERGIC2 ERI3 ERP44 ESYT2 ETFDH ETHE1 EVI5L EWSR1 EXOC1 EXOC2 EXOC5 EXOC7 EXOSC2 EYA3 F9 FAAH FAM120B FAM120C FAM135A FAM13B FAM13C FAM162A FAM168B FAM171A1 FAR1 FASTKD1 FBP1 FBP2 FBXL13 FBXL2 FBXO22 FBXW4 FCHO2 FERMT2 FGFR1 FGFR2 FGGY FHIP1A FHL3 FHOD3 FLNC FLOT1 FLOT2 FLT1 FMO1 FNIP1 FNIP2 FOXJ3 FOXN3 FOXP2 FRMD4B FSD1L FSTL5 FTSJ3 FXR1 FYCO1 FYN G3BP2 GABBR1 GADL1 GALE GALK2 GALNT10 GALNT11 GALNT7 GAPVD1 GBE1 GBGT1 GDE1 GEMIN2 GFAP GIGYF1 GIT2 GLRA2 GMPR2 GNA12 GNB1L GOLPH3L GOT2 GPAT3 GPAT4 GPATCH1 GPATCH2L GPBP1 GPHN GPLD1 GPN1 GPR137 GPRC5C GPRC6A GRB2 GRIA1 GRIA2 GRIA3 GRIA4 GRK3 GSG1 GSR GSTO1 GSTZ1 GUK1 GULP1 GYS1 HACE1 HACL1 HADH HADHA HAO2 HECA HELZ HERC2 HERC4 HERC6 HERPUD1 HERPUD2 HHATL HIKESHI HINT3 HK3 HMBOX1 HMGCS2 HNRNPH1 HNRNPM HNRNPUL1 HOOK3 HORMAD1 HPS4 HRC HSDL2 HSF2 HSPG2 HUWE1 HYCC2 IARS1 IDE IFT122 IGF2BP3 IKZF3 IL10RB IL18BP IL6ST ILDR2 ILRUN IMMP1L ING3 INO80E INPP4B INSR INTS6 INTS8 INVS IPPK IQGAP1 IRAG1 ISOC2 ITGA2B ITGAV ITGB1BP2 ITGBL1 ITLN2 ITM2B JAG1 JPH1 JSRP1 KANSL1L KAT6B KBTBD12 KBTBD8 KCNC3 KCNJ8 KCNMA1 KCNQ5 KCTD3 KDM4B KDM6A KDM7A KDSR KGD4 KHK KIAA1217 KIDINS220 KIF13A KIF16B KIF21A KIF23 KIF7 KIF9 KLHL13 KLHL2 KLHL24 KLHL27 KLHL40 KLHL41 KMT2E KPNA4 KRT14 KRT5 KTN1 KYAT3 LAMC1 LARS1 LARS2 LDAF1 LDB3 LDHD LENG8 LGI3 LGR6 LIAS LIFR LIMCH1 LIMS2 LIPG LMAN2L LMBR1 LMBR1L LMCD1 LMNTD1 LMO7 LONP2 LRCH3 LRP10 LRP5 LRP6 LRP8 LRPPRC LRRC2 LRRC28 LRRC39 LRRFIP2 LSM14A LYPLA1 LYST MACROD1 MACROH2A1 MAD1L1 MADD MALSU1 MAN2A1 MAN2A2 MAN2C1 MAP2K2 MAP2K3 MAP2K4 MAP2K5 MAP3K20 MAP3K4 MAP4 MAP4K4 MAPK10 MAPK14 MAPK3 MAPK8 MAPK9 MAPKAP1 MAPKAPK5 MARCHF5 MARCHF6 MARK1 MAST2 MATN2 MAU2 MAVS MAZ MBD1 MBNL1 MBNL2 MBNL3 MBOAT2 MCF2 MCTP1 ME2 ME3 MED12L MED27 MEF2A MEF2D MEIOB MEMO1 MFF MFGE8 MGA MGLL MIB2 MICAL3 MIDN MIF4GD MIGA1 MINDY3 MIPEP MLIP MLX MMD MORF4L1 MPDZ MPHOSPH9 MPP7 MPV17 MPZL1 MRPL37 MRPL9 MRPS11 MRPS18C MSI1 MSRB3 MTCL2 MTIF2 MTM1 MTMR1 MTMR14 MTMR2 MTNAP1 MTO1 MTSS1 MTUS1 MUS81 MUSK MYB MYBPC1 MYBPC2 MYEF2 MYH7B MYL2 MYL3 MYO1B MYO6 MYOF MYOM1 MYOM3 MYOT MYOZ2 MYPN MYSM1 NAA16 NAA25 NAA35 NAALADL2 NADSYN1 NAPB NAV3 NAXD NCAM1 NCAPG2 NCOA1 NCOA4 NCOA6 NCOR2 NDRG2 NDUFAF5 NDUFB3 NDUFS1 NEB NEDD1 NELL2 NF2 NFASC NFAT5 NFATC3 NFIA NFIC NFS1 NFU1 NFYC NIN NIPSNAP2 NKTR NME6 NNT NOC2L NOL10 NOTCH3 NOX5 NPAS2 NPAT NR1I2 NR1I3 NR3C2 NRAP NRG1 NRG2 NSD1 NSF NSUN2 NTAN1 NTNG1 NTRK2 NTRK3 NUCKS1 NUDT13 NUP107 NUP155 NUP58 NVL OBSCN OCIAD2 OGA OGDH OPA1 OPN4 OSBPL10 OSBPL6 OSBPL9 OXCT1 OXNAD1 OXSR1 P3H2 P4HA1 P4HA2 P4HTM PAAF1 PACSIN2 PACSIN3 PAFAH2 PAK3 PALM2AKAP2 PAN3 PAQR5 PARD3 PARK7 PARP16 PARVB PBDC1 PBLD PBRM1 PCCA PCCB PCGF6 PCM1 PCMT1 PCNX1 PCSK6 PDE4DIP PDE5A PDE7B PDK4 PDLIM3 PDLIM5 PDLIM7 PDXDC1 PEBP4 PEDS1 PELP1 PEX1 PFKP PGAP1 PGAP3 PGM2L1 PGPEP1 PGR PHACTR2 PHAF1 PHC3 PHF21A PHGDH PHKA1 PHKA2 PHKB PHLDB1 PHLPP2 PHTF2 PHYH PHYHD1 PI4KA PICALM PIK3C3 PIK3CB PIPOX PKIB PKNOX2 PLBD2 PLCE1 PLEKHA3 PLEKHG5 PLEKHG6 PLG PLP1 PLSCR4 PLXDC1 PLXNA1 PMS1 PNISR PNKD PNKP PNPO POFUT1 POLDIP2 POLDIP3 POLH POLR3E PORCN POSTN POU2F1 PPA2 PPARD PPFIA4 PPIC PPIP5K1 PPIP5K2 PPP1CB PPP1R21 PPP6R2 PPRC1 PRDX6 PREB PREPL PREX2 PRKAB2 PRKDC PRKN PRKX PROS1 PRPF3 PRPF40A PSEN1 PSMA3 PSMA5 PSMB2 PSMD13 PSMD5 PSME4 PTAR1 PTBP3 PTCD3 PTCH1 PTDSS1 PTGES3 PTGES3L PTK2 PTPN12 PTPN21 PTPN4 PTPRD PTPRH PTPRK PTPRM PUM1 PUM2 PWWP3B PXK QTGAL R3HDM1 R3HDM2 RAB10 RAB18 RAB27B RAB28 RAB40B RAB6A RAB9A RABGAP1L RABL3 RAD23B RAF1 RALGPS1 RALYL RANBP10 RANBP3 RANGAP1 RAP1B RAPGEF1 RAPGEF2 RASA2 RASSF1 RAVER2 RBFOX1 RBFOX2 RBL1 RBM17 RBM39 RBM44 RBM6 RC3H1 RC3H2 RCBTB1 RCOR3 RELCH RER1 RETREG2 REXO5 RFC2 RFX3 RFXANK RGL1 RGS19 RHEB RHOBTB1 RHOT1 RIC8A RICTOR RIDA RIMS2 RLIG1 RMDN1 RMND1 RNF10 RNF115 RNF121 RNF13 RNF14 RNF38 RP9 RPAP2 RPGRIP1L RPH3A RPH3AL RPL3L RPL5 RPL6 RPN2 RPS6KA6 RPTOR RSU1 RUBCN RUSC2 RUVBL1 RXFP1 RYR3 SAMD4A SAMD4B SAMD8 SBF2 SCAMP4 SCAP SCN1A SCN2A SCN3A SCN5A SCN9A SCYL3 SEC11A SEC23B SEC24B SEC31A SEC61A2 SECISBP2 SEL1L SEMA3D SEMA4C SEMA4D SEMA6D SENP5 SEPSECS SEPTIN12 SETD5 SFXN2 SGIP1 SGSM1 SH3D19 SH3GLB1 SH3PXD2A SHLD2 SIDT2 SIPA1L1 SIPA1L2 SIRT5 SKIC8 SKP1 SLC10A3 SLC12A6 SLC15A1 SLC23A2 SLC25A23 SLC25A36 SLC25A40 SLC25A45 SLC26A8 SLC29A1 SLC30A5 SLC35D1 SLC37A2 SLC37A3 SLC37A4 SLC38A3 SLC41A3 SLC44A1 SLC66A2 SLC68A1 SLC7A2 SLC8A3 SLCO2A1 SLCO5A1 SLMAP SLTM SMAD1 SMG5 SMIM29 SMPD4 SNAP25 SNAP91 SNX11 SNX24 SNX27 SNX6 SORBS1 SORBS2 SOS1 SOS2 SOX6 SPAST SPATA6 SPG7 SPIDR SPIN1 SPP1 SPRY1 SQSTM1 SRC SRCIN1 SRGAP1 SRGAP3 SRPK1 SSBP2 SSBP3 STARD3 STAT4 STAU1 STAU2 STN1 STON2 STRADB STRBP STRN3 STT3B STXBP3 STXBP5 SUGCT SUMF1 SUPT20H SUPV3L1 SVIL SYK SYNJ1 SYNRG SYT7 TACC2 TAF1D TANGO2 TARBP1 TASOR2 TASP1 TBC1D1 TBC1D22A TBC1D23 TBC1D31 TBL1XR1 TC2N TCF7L2 TCN2 TEAD1 TEAD3 TECRL TEK TENT2 TESK2 TEX2 TFDP2 TFG THOC6 TIA1 TK2 TLE5 TLK2 TLL2 TLN2 TM2D1 TM9SF2 TMC5 TMC7 TMEM100 TMEM106A TMEM135 TMEM161B TMEM184A TMEM222 TMEM38A TMEM41A TMEM63B TMEM87A TMEM87B TMOD2 TMX3 TNC TNFSF4 TNIK TNIP1 TNK2 TNNI1 TNNT1 TNRC6B TNRC6C TNS3 TNXB TOGARAM1 TOM1L1 TOM1L2 TPD52 TPK1 TPM1 TPM3 TRAPPC13 TRAPPC4 TRAPPC6B TRDN TRIM23 TRIM33 TRIM36 TRIM41 TRMT11 TRMT2A TRPC7 TRPM7 TRRAP TSHR TSPAN3 TTC21B TTC7B TTC8 TUBB2B TUT7 TXNDC16 TXNRD1 TXNRD3 U2AF1L4 UBA6 UBA7 UBAP1 UBAP2 UBE2B UBE2D1 UBE2D4 UBE2V2 UBE3B UBE3C UBP1 UBQLN1 UBR1 UBR4 UBXN2A UEVLD UFSP2 UHRF2 ULK2 ULK3 ULK4 UPF3A UQCC1 UQCRC1 UROD USO1 USP13 USP15 USP16 USP22 USP28 USP34 USP4 USP40 USP46 VARS2 VCAN VEZF1 VIRMA VIT VMP1 VPS13A VPS13B VPS13D VPS26A VPS26C VPS41 VPS50 VRK3 VSIG4 VTA1 VWA8 WAC WASF3 WDR41 WDR45 WDR59 WDR64 WDSUB1 WIPI2 WNK1 WNK2 XPNPEP1 XPO4 XPO7 XRN2 XYLT1 YAF2 YEATS2 YIPF2 ZBTB38 ZBTB49 ZC3H14 ZDHHC2 ZDHHC20 ZDHHC3 ZFAND2B ZFAT ZFP30 ZFYVE16 ZHX3 ZMYND8 ZNF106 ZNF317 ZNF346 ZNF37A ZNF454 ZNF484 ZNF512 ZNF512B ZNF532 ZNF664 ZNF75A ZNF76 ZNF821 ZPR1 ZYG11B ZZZ3

Column: 12864_2022_9043_MOESM3_ESM.xlsx-RI-geneSymbol
Caption: and evidenced that SOL and EDL are typical oxidative and glycolytic muscle tissues, respectively [**3**]  Additional file 3: Table S2. AS events identified in SOL and EDL
Genes (1529): AACS ABCA3 ABCA7 ABCB8 ABCC2 ABCF3 ABHD6 ABLIM1 ABLIM3 ABR ACADM ACADVL ACE ACOT9 ACOX3 ACP4 ACSF2 ACSL5 ACTB ACTC1 ACTN2 ACTN3 ACTR8 ADA ADAM10 ADAM15 ADAM17 ADAM22 ADAM28 ADAM7 ADAMDEC1 ADAMTS13 ADAMTS20 ADAMTS6 ADAMTSL2 ADAP1 ADARB1 ADCK5 ADGRE5 ADGRG7 ADGRL2 ADORA3 ADRA1A AFMID AFTPH AGAP3 AGPAT1 AGPAT4 AGRN AGXT2 AHI1 AICDA AKAP8L AKAP9 AKR1C2 AKT2 ALCAM ALDH1A1 ALDH1L1 ALDH7A1 ALDOB ALKAL2 AMBRA1 AMIGO3 ANGEL2 ANKRD11 ANKRD13A ANKRD39 ANKS1B ANKS3 ANKZF1 ANO8 ANPEP ANTXR2 ANXA1 ANXA2 ANXA4 ANXA6 AP2A2 AP2B1 AP5Z1 APBB1 APLP1 APOM APP AQR ARAF ARAP2 ARB2A ARCN1 AREG ARF1 ARHGAP18 ARHGAP28 ARHGAP33 ARHGAP44 ARHGEF2 ARID2 ARID4B ARID5A ARL8B ARMC5 ARMCX2 ARMH1 ARMH4 ARPC4 ARPP21 ARRB2 ASAP3 ASCC3 ASGR1 ASRGL1 ASS1 ASTE1 ATAD5 ATF3 ATF7IP ATG4A ATL2 ATP10B ATP13A2 ATP13A3 ATP1A1 ATP1A4 ATP2A1 ATP5PB ATP6V0A1 ATP6V1A ATP7A ATP9B ATRX AUTS2 AZIN2 B3GAT3 B4GALNT4 BAIAP3 BAP1 BBOF1 BCAN BCKDK BCL2L1 BCL2L12 BCL2L13 BCLAF1 BCO2 BEST1 BEST4 BLMH BLTP1 BLTP2 BMAL1 BMF BOC BORCS8 BRCA1 BRD1 BRD2 BRD4 BRIX1 BRMS1 BRSK2 BSCL2 BSDC1 BSN BTBD9 C1QBP C1orf74 C2 C3 C4BPA C4BPB C5orf34 CACHD1 CACNA1S CACNB4 CADM1 CALM1 CALY CAMK1G CAMK2A CAMK2D CAND1 CAPN1 CAPN11 CAPZB CARNS1 CARS1 CARS2 CASP1 CASP8AP2 CAT CBL CBLL1 CCDC106 CCDC167 CCDC22 CCDC40 CCDC97 CCM2 CCNF CCNL2 CCPG1 CCT5 CD163 CD22 CD276 CD3E CD4 CD44 CD47 CD81 CD82 CDC25B CDC25C CDC37 CDC42EP1 CDC45 CDH1 CDH22 CDH5 CDHR2 CDK13 CDK16 CDK3 CDK5RAP3 CDKN1C CECR2 CELSR1 CEP104 CEP162 CEP170 CEP57 CEP68 CERCAM CES3 CFAP100 CFAP20DC CFDP1 CFP CHCHD1 CHD3 CHD5 CHD6 CHD9 CHKA CHRD CHRNA6 CHRNB1 CHST15 CIB1 CIC CIITA CIP2A CKM CLCN2 CLCN7 CLDN15 CLEC12B CLIP1 CLOCK CLSTN3 CMPK1 CMPK2 CMTR1 CNEP1R1 CNIH3 CNN3 CNNM1 CNNM3 CNOT2 CNOT3 CNOT7 CNOT9 CNPPD1 CNPY3 CNST CNTN2 COASY COG6 COIL COL14A1 COL15A1 COL18A1 COL28A1 COL4A4 COL6A1 COL6A3 COLGALT1 COMMD4 COMT COPB2 COPS4 COQ8A CPAP CPEB2 CPEB4 CPLX1 CPLX2 CPOX CPSF2 CPSF7 CPT1A CPT1B CRACR2A CRBN CREB3L1 CREBRF CRLS1 CRNKL1 CRTC2 CRTC3 CSDE1 CSK CSNK1D CSNK1G3 CSPG5 CTNNB1 CTR9 CTSA CTSW CTTN CTU2 CUL1 CUL4B CUX2 CYB561A3 CYB5R4 CYBC1 CYP20A1 CYP21A2 CYP51A1 CYRIA CYTH1 D2HGDH DACT3 DAG1 DBN1 DCAF1 DCAF11 DCAF12 DCAF8 DCAKD DCP1A DDHD2 DDX19B DDX39A DDX39B DDX42 DDX47 DDX5 DDX51 DDX6 DEDD2 DEK DERA DGAT2 DGCR8 DGKD DGKQ DGKZ DHODH DHRS1 DHRS11 DHRS4 DHTKD1 DHX15 DHX33 DHX38 DIAPH1 DIP2B DKC1 DKK3 DLG4 DLK2 DLL4 DLST DMTN DNAJA4 DNAJB2 DNAJC16 DNAJC17 DNMT3A DNPEP DNTTIP2 DOCK8 DOK4 DOP1A DOT1L DPP4 DPP8 DPYD DPYS DRAP1 DRC3 DUS1L DUSP22 DUSP3 DUSP5 DYDC2 DYNC1LI2 DYRK1B DZANK1 E4F1 ECEL1 EDC3 EEF1A2 EEIG1 EFEMP1 EFEMP2 EFS EIF2AK4 EIF2D EIF3A EIF3G EIF3H EIF3L EIF4A1 EIF5B ELAVL1 ELOA EMC1 EML1 ENO3 ENTPD5 EPHB6 EPN2 EPS8L2 EPS8L3 ERAL1 ERGIC3 ERLEC1 ERLIN2 ESPN ESR1 ESYT2 ETNK2 ETS1 EVL EVPL EWSR1 EXO5 EXOC1 EXOC2 EXOC5 EXOC6B EXOC7 EXOSC1 EXTL3 FAAP20 FAM114A1 FAM114A2 FAM120C FAM135A FAM13A FAM13B FAM193B FAM234B FAM3A FAM53C FAM8A1 FAN1 FARP2 FASN FASTKD1 FBLIM1 FBLN1 FBXL3 FBXO11 FBXO42 FBXW7 FCER1G FCHO1 FCHSD2 FCMR FCRL1 FDXR FGFR3 FGFR4 FGFRL1 FH FHOD1 FKBP14 FLAD1 FLII FLNA FLOT1 FMNL1 FMNL2 FMR1 FNBP1 FNIP1 FOCAD FOXK1 FOXP3 FPGS FTO FTSJ1 FUBP3 FXR1 FXR2 FZD3 FZD4 FZD6 G3BP2 GABRB2 GABRD GAD2 GADL1 GAK GAL3ST4 GALE GALK1 GALK2 GALM GALNT11 GALNT3 GAN GAS7 GBP2 GCKR GCLC GCNT2 GDI1 GFAP GGA2 GHDC GHR GIT1 GIT2 GLIPR1 GLIS2 GLRX3 GLUD1 GNAI1 GNAI3 GNB5 GOLGA5 GOLM1 GPATCH3 GPBP1 GPM6B GPR153 GPR157 GPS1 GPSM3 GPT GRB14 GRHL1 GRHL3 GRINA GRIPAP1 GRK2 GRM2 GRN GSAP GSTA1 GTF2H1 GTF2I GTF3C1 GTF3C3 GTPBP1 GUCY1A1 GUCY1B1 GYS1 HADH HAGHL HAUS3 HAUS5 HBS1L HCFC2 HCLS1 HDAC1 HDAC10 HDAC11 HDAC5 HDAC7 HDAC9 HEATR3 HEATR5B HECTD3 HECTD4 HELB HEPACAM2 HERPUD1 HEXB HFE HGD HGFAC HGS HID1 HIF1A HIPK1 HJV HK1 HK2 HLA-DRA HMCES HMG20A HMG20B HMOX2 HNRNPM HNRNPU HOOK2 HOXA1 HOXA13 HOXD8 HPCAL4 HPD HPX HSF1 HSPA12B HSPA14 HSPA8 HSPBP1 HSPG2 HTRA1 HVCN1 HYCC1 HYI HYOU1 IBSP ICAM2 ICAM5 IFFO1 IFI30 IFNAR1 IFT122 IFT25 IFT27 IGF2BP2 IGF2BP3 IGSF1 IGSF6 IGSF8 IL36R ILK ILKAP IMP4 INO80 INPP4A INPP5K INTS11 INTS15 INTS2 INVS IPO13 IPO4 IPO5 IQCE IQGAP2 IRAK4 IRF1 IRF4 IRF7 IRF8 ISCA2 ISOC1 IST1 ITFG2 ITGAE ITGB2 ITIH1 ITIH4 ITM2B ITM2C ITPA IWS1 IZUMO4 JAG1 JAKMIP3 JAML JMJD6 JOSD1 KANK1 KANK2 KANK3 KANSL3 KAT5 KAZN KCNH6 KCNQ1 KCNQ2 KCP KCTD7 KDM1B KDM3A KDM4B KHSRP KIAA0319 KIAA1191 KIAA1217 KIAA1328 KIF18B KIF1A KIF1B KIF20A KIF21B KIF3B KIFC3 KIRREL3 KLF4 KLHDC10 KLHL17 KLHL18 KLHL29 KMT5B KNG1 KRT14 KRT15 KRT23 KRT36 KRT4 KTN1 L1CAM LACTBL1 LAMB1 LAMC1 LAMP2 LBR LCLAT1 LDB1 LDHD LEF1 LEFTY2 LEMD3 LENG8 LGMN LHX1 LIG1 LIG3 LIN37 LIN54 LIN9 LLGL1 LMF1 LMF2 LMO7 LNP1 LNPK LONP1 LPCAT2 LPIN1 LPP LRBA LRIG2 LRP3 LRP4 LRRC14 LRRC36 LRRC74A LRRC8A LSM8 LTAP1 LTBP4 LTN1 LUC7L LYPD4 LYZL4 LZTR1 MADD MAGI2 MAMDC2 MAN2A2 MANF MAP1B MAP2K3 MAP4K5 MAP6 MAP7D1 MAP7D2 MAPK1IP1L MAPK3 MAPK7 MAPRE3 MAPT MARCHF6 MARF1 MARS1 MAST2 MATCAP2 MAZ MBD1 MBTD1 MCAM MCAT MCCC1 MCL1 MCOLN1 MCRIP1 MDH1 MDH1B MDK MDM4 MEA1 MECOM MED12 MED15 MED16 MERTK METTL22 METTL9 MFAP2 MFSD8 MGA MIB2 MICAL1 MICALL1 MIER2 MINK1 MKKS MLF2 MMD MMP14 MOGS MORC2 MORF4L1 MOSPD3 MOV10 MPP1 MRE11 MRI1 MRPL18 MRPL19 MRPL28 MRPL4 MRPS18A MRTFA MRTO4 MSANTD3-TMEFF1 MSL3 MSMP MTERF3 MTF2 MTFR1 MTHFD2L MTIF3 MTMR14 MTSS1 MTUS2 MUS81 MVB12A MX1 MYADM MYB MYBBP1A MYBL2 MYBPC1 MYBPC2 MYBPC3 MYCBP2 MYH7 MYH7B MYH8 MYL1 MYSM1 NADSYN1 NAGA NANS NAP1L1 NAP1L4 NARS1 NASP NAV1 NBEAL2 NCAM1 NCAPG NCAPG2 NCF4 NCKAP5L NCOA6 NCR1 NCSTN NDEL1 NDFIP2 NDUFAB1 NEK9 NELL2 NEXN NFAT5 NFATC1 NFATC2 NFKBIZ NFRKB NFS1 NFXL1 NFYA NFYC NGEF NGFR NHS NISCH NKIRAS2 NKTR NKX6-1 NOC2L NOC4L NOP58 NOS2 NOS3 NQO2 NR1I2 NR2E3 NR4A2 NRBP2 NRP2 NSD1 NT5C2 NUB1 NUBP1 NUBP2 NUMA1 NUP188 NUP205 NUP214 NUP98 NXPE3 OAZ2 OCRL OGA OLFML2A OSBPL2 OSBPL3 OTC OXR1 P3H1 P4HB PACS1 PACSIN2 PAF1 PAK1 PAK3 PAMR1 PAPOLA PAPOLG PARD3 PARP3 PARP4 PASK PAX5 PBLD PCDH17 PCF11 PCMTD2 PDE2A PDE4B PDE4DIP PDE9A PDGFC PDIA2 PDIA6 PDIK1L PDK2 PDRG1 PDS5A PDZK1 PEF1 PFKFB2 PFKFB3 PFKFB4 PFKL PFKM PFKP PGAP2 PGGT1B PGM1 PGM3 PHB2 PHF10 PHF8 PHKA1 PHLDB2 PHYHD1 PI4KA PI4KB PIAS3 PIEZO2 PIF1 PIGC PIGO PIK3AP1 PIK3CD PIK3IP1 PIK3R4 PIK3R6 PIM3 PIP4K2A PIP4K2B PIP5K1C PITRM1 PKD1 PKP2 PLA2G6 PLCD3 PLCG1 PLD1 PLD3 PLEC PLEKHA5 PLEKHA7 PLIN5 PLPPR2 PLPPR3 PLS1 PLVAP PLXNB3 PNCK PNISR PNKP PNPLA6 PODXL2 POLB POLD1 POLK POLR2H POLR3A POLR3H POMGNT1 POMT2 POR PPARGC1B PPFIA1 PPFIA3 PPIL2 PPM1G PPM1J PPOX PPP1CC PPP1R12B PPP1R12C PPP1R16B PPP2R1A PPP2R1B PPP2R3A PPP3CB PPP4R2 PRAM1 PRDM15 PRDX2 PREPL PRKCQ PRMT1 PRMT5 PROC PRP4K PRPF40A PRPF6 PRR14 PRR3 PRRC2A PRRC2B PRRC2C PSAT1 PSMA4 PSMB10 PSMC5 PSMD1 PSMD10 PSMD4 PSME1 PSME4 PTDSS2 PTGER1 PTH1R PTK2 PTK7 PTPN11 PTPN23 PTPN6 PTPN7 PTPRO PUF60 PURG PUS10 PWWP2A PWWP3A QARS1 QRICH2 QSER1 QTRT2 RAB1A RAB1B RAB28 RAB33B RAB3GAP2 RAB6B RAC2 RAD21 RAD23A RAI1 RALGAPA1 RANBP2 RANGAP1 RAP1GAP RARRES1 RASA3 RASAL2 RASGRF2 RASGRP3 RASSF4 RASSF9 RB1CC1 RBCK1 RBFOX3 RBM15 RBM25 RBMX2 RC3H2 RCAN3 RCC2 RELCH RELL1 RENBP REV1 REX1BD REXO1 RFC2 RFC4 RFNG RGL2 RGS3 RIC1 RIC3 RING1 RIOK1 RIOK3 RIPOR1 RLF RMC1 RNASE4 RNASEH2B RNF125 RNF145 RNF149 RNF170 RNF214 RNF220 RNF32 RNF34 RNFT2 RNPS1 ROBO4 RP2 RPA2 RPF1 RPL10 RPL10A RPL11 RPL22 RPL3L RPL8 RPLP0 RPS3A RPS6KA1 RPS6KA2 RPS6KL1 RRBP1 RRM1 RRP1B RSPRY1 RTN2 RUFY1 RUNDC3A RUNX2 RWDD3 SACK1H SACM1L SAFB SAFB2 SALL3 SAP30BP SAT2 SBSPON SC5D SCAF11 SCAF4 SCML4 SDHD SDS SEC22C SEC24D SELENBP1 SEMA3D SEMA4C SEMA6A SEMA7A SEPTIN2 SEPTIN9 SERBP1 SERHL2 SERINC4 SERPINB6 SF3B2 SF3B3 SFXN2 SGK1 SGSM2 SH2D3C SH3PXD2A SHANK2 SHPRH SIDT2 SIGLEC15 SIN3A SIN3B SIPA1 SIPA1L2 SIRT3 SIRT6 SIRT7 SIX4 SIX5 SKAP2 SKIC2 SLC12A4 SLC14A1 SLC16A11 SLC16A4 SLC16A5 SLC17A2 SLC17A3 SLC17A9 SLC1A3 SLC22A1 SLC22A14 SLC25A1 SLC25A19 SLC25A25 SLC25A4 SLC25A45 SLC25A5 SLC27A1 SLC27A4 SLC29A1 SLC29A2 SLC2A12 SLC2A4 SLC2A6 SLC35B1 SLC35H1 SLC38A10 SLC38A4 SLC39A13 SLC39A4 SLC44A1 SLC44A4 SLC45A2 SLC4A10 SLC5A5 SLC67A1 SLC6A20 SLC6A9 SLC7A5 SLC7A8 SLCO2B1 SLTM SMAD5 SMARCA4 SMARCB1 SMARCD1 SMC4 SMG5 SND1 SNRK SNRNP70 SNRPA1 SNX15 SNX16 SNX17 SNX2 SNX32 SNX8 SNX9 SP110 SPAG8 SPART SPAST SPG11 SPHKAP SPNS2 SPPL2B SPRED1 SPTAN1 SPTB SPTBN1 SRL SRPK3 SRPRA SRRM1 SRRM2 SRSF1 SRSF10 SRSF6 SS18 SSC4D SSH3 SSPN SSRP1 STAC2 STARD8 STAT1 STAT3 STAT5B STAU1 STEAP3 STIL STIM1 STK3 STMN3 STRC STRN4 STX4 STXBP6 STYXL1 SUGP2 SUN1 SUN2 SUZ12 SYK SYN1 SYNE3 SYNGR3 SYPL2 TAB1 TAB3 TACC2 TAF1D TAF3 TAF5L TANGO2 TAPBPL TARS1 TAS1R3 TASOR2 TBC1D13 TBC1D5 TBCD TCAP TCP1 TDP2 TEAD3 TEK TELO2 TEX10 TFDP1 TFEB TFR2 TGFBR3 THBS2 THOC2 THOC5 THOP1 THRA THRAP3 THY1 TIAL1 TIGD2 TJAP1 TJP1 TKFC TM9SF4 TMC6 TMED5 TMEM100 TMEM109 TMEM115 TMEM131L TMEM150A TMEM156 TMEM175 TMEM181 TMEM184B TMEM63C TMEM80 TMEM94 TMPRSS2 TMPRSS6 TMX3 TNIK TNS2 TNXB TOMM40 TOMM40L TP73 TPCN1 TPM1 TPM4 TPP1 TPP2 TRA2B TRAF3IP2 TRAF7 TRAIP TRERF1 TRIB1 TRIM4 TRIM58 TRIM72 TRIP12 TRIT1 TRMO TRPS1 TRPV2 TRPV5 TSC1 TSC2 TSC22D4 TSKU TSPAN2 TSPAN4 TSPOAP1 TTC21A TTC31 TTC8 TTLL12 TTLL5 TTLL9 TUB TUBB2B TWNK TYK2 UAP1 UBA3 UBAP1 UBE2D2 UBE2V2 UBP1 UBQLN1 UBR4 UBR5 UBTF UCHL5 UCMA UFD1 ULK1 UNC13B UNC5D UNC93B1 UNKL UQCRC1 URI1 USF2 USO1 USP11 USP18 USP47 USP5 USP54 USP9X UVSSA VASP VCL VIM VIPR2 VPS13A VPS13B VPS35 VPS35L VPS36 VPS41 VPS53 VPS8 VRK2 VSTM5 VTN VWA3A VWA5A WARS1 WAS WASF2 WDR1 WDR19 WDR31 WDR33 WDR77 WDR81 WDTC1 WNT10B WRAP53 WSB1 WTAP XBP1 XRCC1 XRRA1 YKT6 YPEL4 YRDC YTHDF1 YWHAQ ZAN ZBTB1 ZBTB10 ZBTB17 ZBTB35 ZBTB41 ZBTB5 ZC3H14 ZC3H3 ZDHHC13 ZDHHC8 ZEB2 ZFC3H1 ZFP30 ZFP36L1 ZFPL1 ZFR ZFR2 ZFYVE26 ZGRF1 ZMYND11 ZNF12 ZNF217 ZNF235 ZNF250 ZNF268 ZNF277 ZNF385C ZNF454 ZNF483 ZNF512 ZNF512B ZNF613 ZNF638 ZNF644 ZNF653 ZNF782 ZNF862 ZNF879 ZNHIT6 ZSWIM8
